Gene lists read by software from the paper's tables and supplementary files (Rummagene). Names were converted to human gene symbols, whatever the organism studied; row order is not kept.

Genes (11): APOE, BCL11A, CSRNP3, FTO, GCKR, IKZF3, KDM3B, SEMA6D, SKIDA1, TET2, WSCD2
Column: FSN3-13-e71052.nxml-TABLE_3-Comorbid_genes

Genes (40): AKIRIN1, APOE, ARID1B, ATP1B1, BCL11A, BNC2, CAMKMT, CATIP, CSRNP3, DCAF5, ERAP1, ERI1, FGF21, FIGN, GATA4, GIPR, HHLA2, HNF1A, ITPR1, JPH1, KDM5A, KPNA2, LDB2, LIN28B, LRPPRC, MFHAS1, MLLT10, MSRA, PLEKHH2, PPA2, PPM1B, PSTPIP1, RGS17, SIX3, TNRC6B, TOPAZ1, TRPS1, WDR7, WNT3, XKR6
Column: FSN3-13-e71052-s001.xlsx-Table_S6-Unnamed_5

Genes (27): APOE, BCL11A, BEND4, BMAL1, CHRNB2, CRTC1, DNAJC2, EIF3E, FRAT1, FTO, GRK4, HTT, JMJD1C, LONRF2, MROH2A, NRSN1, RGS12, RGS17, SEMA6D, SKIDA1, SNRPD2, TET2, THSD7B, TNKS, TOMM40, WSCD2, ZNF521
Column: FSN3-13-e71052-s001.xlsx-Table_S7-Unnamed_5

Genes (28): AHNAK2, APOE, ARID1B, BCL11A, CLDN23, COMMD3-BMI1, FBXW7, FTO, FUT2, GATA4, GCKR, IKZF3, ITCH, LRPPRC, MED1, MICALL1, MLXIPL, OPCML, PDSS1, RAB11FIP4, SEMA6D, SKIDA1, TLE4, TTC39B, USP34, XKR6, ZNF208, ZNF521
Column: FSN3-13-e71052-s001.xlsx-Table_S8-Unnamed_5

Genes (12): APOE, FGF21, FTO, GCKR, GGT7, KDM3B, NCOA6, OXER1, SKIDA1, TBL2, TOPAZ1, ZNF512
Column: FSN3-13-e71052-s001.xlsx-Table_S9-Unnamed_5

Genes (36): ACO2, ANAPC4, ATAD2B, CACNA1H, CHCHD3, CHORDC1, CSHL1, CSRNP3, FAM184B, FANCL, HSD17B12, IFT57, IL27, KCNH3, KHDRBS2, MAD1L1, MAP2K5, MKRN1, NPC1, OR10A6, R3HDM1, RBFOX1, RILPL2, SAMHD1, SKAP1, SLC37A2, SLC39A8, SLC6A13, SORCS3, SPTSSB, ST8SIA1, STMND1, TRAIP, TRANK1, TTLL11, WHAMM
Column: FSN3-13-e71052-s001.xlsx-Table_S10-Unnamed_5

Genes (24): ADD1, APOE, BARHL2, BCL11A, CARMIL1, CHCHD3, CHST10, CTBP2, DPYD, HSD17B12, LRRN2, LY6H, MAD1L1, MED13L, MLLT10, NEGR1, NPC1, OR10G3, RGS7, SCN2A, SEMA6D, TET2, WSCD2, ZIC1
Column: FSN3-13-e71052-s001.xlsx-Table_S11-Unnamed_5

Genes (36): ATXN1, BTN2A1, CADM2, CDH13, CDH20, CELF4, DGKB, DGKZ, DLG2, EML1, FOXP1, FTO, GAP43, GCKR, GPC5, GRM5, IKZF3, KANSL1, MAMSTR, MLLT10, MSRA, MVK, NEGR1, NOX3, PCDH17, PGPEP1, SCN8A, SEMA6D, SERPINI2, SIK2, SLC25A13, TENM4, TMTC4, ZBTB38, ZMIZ1, ZNF568
Column: FSN3-13-e71052-s001.xlsx-Table_S12-Unnamed_5

Genes (10): ABCG5, CADM2, FUS, GCKR, HAAO, IRF4, KDM3B, MAGI2, PBX3, SKIDA1
Column: FSN3-13-e71052-s001.xlsx-Table_S13-Unnamed_5

Paper: PMC12515698
